Paper: PMC11925005
Gene lists read by software from the paper's tables and supplementary files (Rummagene). Names were converted to human gene symbols, whatever the organism studied; row order is not kept.

Column: HUMU2024-7760556.nxml-Table_1-Gene
Genes (7): CRPPA DDB1 ERCC6 PLOD1 PTPMT1 SCN2A WDR91
